Paper: PMC8524175 (part 2 of 4)
Gene lists read by software from the paper's tables and supplementary files (Rummagene). Names were converted to human gene symbols, whatever the organism studied; row order is not kept.

Column: Table4.XLS-Venn_secretome-elements
Caption: Click here for additional data file
Genes (79): ARNT ARNT2 ATF4 ATF6 CEBPA CEBPB CTNNB1 EGR1 EP300 EPAS1 ERG ESRRA ETS1 FEV FOS FOSL1 FOXC2 FOXM1 GATA6 GLI1 HIF1A HNF1A HOXD3 HSF1 HSF2 HTT IRF2 JUN JUNB KDM3A KLF4 LDB1 LEF1 LMO2 MEF2D MLXIPL MRTFA MRTFB MYB MYC MYCL NCOA3 NFE2L1 NFE2L2 NOTCH3 POU5F1 PRDM1 SATB1 SIM1 SKIL SMAD1 SMAD2 SMAD3 SMAD4 SMARCA4 SMARCB1 SNAI1 SNAI2 SOX17 SOX4 SOX7 SP1 SREBF1 SRF STAT3 STAT4 TCF7L2 TEAD1 TEAD2 TEAD3 TEAD4 TP53 TWIST1 VDR WBP2 XBP1 YAP1 YY1 ZEB1

Column: Table1.XLSX-MS_data-SECRETOME
Caption: Click here for additional data file
Genes (445): ABI3BP ACAN ACLY ACTB ACTC1 ACTG1 ACTN1 ACTN4 ACTR3 ADAMTS1 ADAMTS2 ADAMTSL1 AEBP1 AFP AGRN AHNAK AHSG ALB ALDOA ANXA1 ANXA2 AP2A1 AP2B1 APEX1 APLP2 APP ARCN1 ARPC1B ARPC2 ARPC3 ARSB ATP5F1B B4GALT1 BASP1 BGN BMP1 C1R C1S CALU CAP1 CAPRIN1 CAPZA1 CAPZA2 CAPZB CAVIN1 CCN2 CCT2 CCT3 CCT4 CCT5 CCT6A CCT8 CD248 CDC37 CDH2 CDV3 CFL1 CFL2 CIRBP CLEC11A CLIC1 CLIC4 CLSTN1 CLTA CLTC CNN2 CNN3 COL12A1 COL18A1 COL1A1 COL1A2 COL2A1 COL3A1 COL4A1 COL4A2 COL5A1 COL5A2 COL5A3 COL6A1 COL6A2 COL6A3 COL8A1 COMP COPG1 CORO1B CRLF1 CRTAP CRYAB CSRP1 CST3 CTHRC1 CTRL CTTN CXCL1 CXCL12 DBN1 DCN DCTN2 DDX39B DKK1 DPYSL2 DSTN DYNC1I2 ECM1 EDF1 EEA1 EEF1A1 EEF1B2 EEF1D EEF1G EEF2 EFEMP1 EFEMP2 EIF1 EIF2S3B EIF4H EIF5A ELN EMILIN1 ENO1 EPRS1 ERP29 EXT1 EXT2 EZR FAU FBLN1 FBLN2 FBN1 FBN2 FERMT2 FH FHL2 FKBP10 FKBP1A FLNA FLNB FLNC FSCN1 FST FSTL1 FUBP1 FUS G3BP1 GALNT5 GANAB GAPDH GARS1 GDI2 GPC1 GPI GREM1 GSN GSTP1 H2AX H2BC13 H2BC26 H3C1 H3C10 H3C11 H3C12 H3C2 H3C3 H3C4 H3C6 H3C7 H3C8 H4C1 H4C11 H4C12 H4C13 H4C14 H4C15 H4C2 H4C3 H4C4 H4C5 H4C6 H4C8 H4C9 HARS1 HBA2 HEXB HK1 HLA-C HM13 HMGA1 HMGB1 HNRNPA0 HNRNPA1 HNRNPA2B1 HNRNPA3 HNRNPAB HNRNPC HNRNPD HNRNPDL HNRNPH1 HNRNPK HSP90AB1 HSP90B1 HSPA1B HSPA4 HSPA5 HSPA8 HSPB1 HSPB6 HSPD1 HSPE1 HSPG2 HSPH1 HTRA1 IGFBP3 IGFBP4 IGFBP5 IGFBP6 IGFBP7 ILF2 INHBA IQGAP1 ISLR ITGBL1 ITIH2 JPT1 KHSRP KRT1 KRT7 KRT9 LAMA2 LAMA4 LAMB1 LAMB2 LAMC1 LASP1 LDHA LDHB LGALS1 LGALS3 LGALS3BP LGMN LMNA LOX LOXL1 LOXL2 LTBP1 LTBP2 LUM MAP1B MAP4 MDH2 MFAP5 MFGE8 MIF MMP1 MMP14 MMP2 MOXD1 MRC2 MSN MYH10 MYH9 MYL12A MYL6 NACA NARS1 NIBAN2 NID1 NID2 NONO NPM1 NRP1 NUCB1 NUCLEOLIN OAF OLFML3 P3H1 P4HA1 P4HA2 P4HB PABPC1 PAMR1 PARK7 PCBP2 PCOLCE PCOLCE2 PDAP1 PDIA3 PDIA4 PDIA6 PDLIM4 PDLIM5 PDLIM7 PDXK PENK PFN1 PGAM1 PGK1 PICALM PKM PLAT PLIN3 PLOD1 PLOD2 PLOD3 PLS3 PPIA PPIB PPIC PPP1CB PRDX1 PRDX2 PRDX5 PRDX6 PRKCSH PRSS23 PSAT1 PSG4 PSG5 PSMA1 PSMA2 PSMA3 PSMA4 PSMA5 PSMA6 PSMA7 PSMB1 PSMB2 PSMB5 PSME2 PTBP1 PTX3 PXDN PYGB QSOX1 RACK1 RAD23B RBM3 RBMX RCN1 RCN3 RDX RELN RPL10 RPL12 RPL14 RPL17 RPL21 RPL24 RPL30 RPL4 RPL5 RPL6 RPL7 RPL7A RPLP0 RPLP1 RPLP2 RPS12 RPS16 RPS2 RPS21 RPS27A RPS28 RPS5 RPS6 RPS8 RPSA RRBP1 RSU1 S100A11 S100A4 S100A6 SCUBE3 SDF4 SEC23A SEMA7A SEPTIN11 SEPTIN7 SERBP1 SERPINB2 SERPINE1 SERPINE2 SERPINF1 SERPINH1 SET SF3A1 SF3B3 SFPQ SND1 SNRPD1 SNRPD2 SNRPD3 SPARC SPOCK1 SPTAN1 SPTBN1 SRPX SSB STC2 STIP1 STMN1 SUB1 SULF1 TAGLN TAGLN2 TARS1 TBCA TCP1 TFPI TGFBI THBS1 THBS2 TIMP1 TIMP2 TIMP3 TINAGL1 TKT TLN1 TNFRSF11B TNXB TPI1 TPM4 TUBA1B TUBB TUBB4B TUBB6 TWF2 TXNDC5 TXNRD1 UBA1 UCHL1 VASN VAT1 VCAN VCL VCP VIM VTN WARS1 WDR1 XRCC5 XRCC6 XYLT1 YWHAH YWHAZ ZYX

Column: Table1.XLSX-MS_data-Unnamed_1
Caption: Click here for additional data file
Genes (329): ACAN ACLY ACTB ACTG1 ACTN1 ACTN4 ACTR3 AEBP1 AHNAK ALB ALDOA ANXA1 ANXA2 AP2A1 APEX1 APP ARHGDIA ARPC1B ARPC3 ATP5F1B B4GALT1 BASP1 BGN BMP1 C1R C1S CALD1 CAP1 CAPRIN1 CAPZA1 CAVIN1 CCN2 CCT3 CCT4 CCT6A CCT7 CCT8 CD248 CFL1 CFL2 CLEC11A CLIC1 CLIC4 CLSTN1 CLTC CNN3 COL12A1 COL1A1 COL1A2 COL3A1 COL4A1 COL4A2 COL5A2 COL6A1 COL6A2 COL6A3 COMP CRTAP CRYAB CSRP1 CST3 CTHRC1 CYCS DCN DCTN2 DDX39B DKK1 DPYSL2 DSTN ECM1 EEA1 EEF1A1 EEF1B2 EEF1D EEF1G EEF2 EFEMP1 EIF5A EMILIN1 ENO1 ERP29 EXT1 EXT2 EZR FBLN1 FBLN2 FBN1 FBN2 FERMT2 FHL2 FKBP10 FKBP1A FLNC FSCN1 FSTL1 FUS G3BP1 GAPDH GARS1 GDI2 GPI GREM1 GSN GSTP1 H2BC15 H4C1 H4C11 H4C12 H4C13 H4C14 H4C15 H4C2 H4C3 H4C4 H4C5 H4C6 H4C8 H4C9 HBA2 HMGA1 HMGB1 HNRNPA0 HNRNPA1 HNRNPA2B1 HNRNPA3 HNRNPC HNRNPDL HNRNPF HNRNPH1 HNRNPK HSP90AB1 HSP90B1 HSPA1B HSPA4 HSPA5 HSPA8 HSPB1 HSPB6 HSPD1 HSPE1 HSPG2 HTRA1 IGFBP4 IGFBP5 IGFBP6 IGFBP7 ILF2 INHBA IPO5 IQGAP1 ISLR ITGBL1 KHSRP KRT7 LAMA4 LAMB1 LAMB2 LAMC1 LASP1 LDHA LDHB LGALS1 LGALS3 LGALS3BP LMNA LOX LOXL1 LOXL2 LTBP1 LTBP2 LUM MAP1B MAP4 MAPRE1 MDH1 MDH2 MFAP5 MFGE8 MIF MMP1 MMP14 MMP2 MRC2 MSN MVP MYH9 MYL12A MYL6 NACA NID1 NID2 NONO NPM1 NUCB1 NUCB2 NUCLEOLIN OAF P4HA1 P4HA2 P4HB PABPC1 PARK7 PCOLCE PCOLCE2 PDAP1 PDIA3 PDIA4 PDLIM4 PDLIM5 PDLIM7 PENK PFN1 PGAM1 PGD PGK1 PICALM PKM PLOD1 PLOD3 PLS3 PPIA PPIB PPP1CA PRDX1 PRDX2 PRDX4 PRDX5 PRDX6 PRKCSH PRSS23 PSG4 PSG5 PSMA2 PSMA3 PSMA4 PSMA5 PSMA6 PSMA7 PSMB1 PSMB2 PSMB5 PSMC6 PSME1 PTX3 PXDN PYGB QSOX1 RACK1 RAD23B RBM3 RBMX RCN1 RCN3 RDX RELN RPL12 RPL13 RPL18 RPL24 RPL4 RPL6 RPL7 RPL7A RPLP0 RPLP1 RPLP2 RPS12 RPS16 RPS2 RPS21 RPS28 RPS6 RPS8 RPSA RRBP1 RSU1 S100A11 SDF4 SEC23A SEMA7A SERBP1 SERPINE1 SERPINE2 SERPINF1 SERPINH1 SFPQ SND1 SNRPD1 SNRPD2 SNRPD3 SPARC SPOCK1 SPTBN1 SRPX STAT1 TAGLN TARS1 TCP1 TGFBI TGM2 THBS1 THBS2 TIMP1 TIMP2 TKT TLN1 TMSB10 TNC TPI1 TPM2 TPM4 TRIM28 TUBA1B TUBB TUBB4B TXNDC5 UBA1 UCHL1 VASN VAT1 VCAN VCL VCP VIM WARS1 WDR1 YBX1 YWHAH YWHAZ

Column: Table1.XLSX-MS_data-Unnamed_2
Caption: Click here for additional data file
Genes (350): A2M ACAN ACLY ACTB ACTG1 ACTN1 ACTN4 ACTR3 ADAMTSL1 AEBP1 AFP AHNAK AHSG ALB ANXA1 ANXA2 AP2A1 APEX1 APP ARHGDIA ARPC1B ARPC3 ARSB ATP5F1B B4GALT1 BASP1 BGN BMP1 C1R C1S C3 CAP1 CAPZA1 CAPZA2 CAPZB CAVIN1 CCDC80 CCN2 CCT2 CCT3 CCT4 CCT8 CD248 CDH2 CFL1 CFL2 CLEC11A CLIC1 CLIC4 CLSTN1 CLTC CNDP2 CNN2 CNN3 COL12A1 COL1A1 COL1A2 COL2A1 COL3A1 COL4A1 COL4A2 COL5A1 COL5A2 COL6A1 COL6A2 COL6A3 COMP CRTAP CSRP1 CST3 CTHRC1 CYCS DCN DCTN2 DDX39B DKK1 DPYSL2 DSTN ECM1 EEA1 EEF1A1 EEF1B2 EEF1D EEF1G EEF2 EFEMP1 EFEMP2 EIF5A EMILIN1 ENO1 ENPP2 EPRS1 ERP29 EXT1 EXT2 EZR FBLN1 FBLN2 FBN1 FBN2 FERMT2 FH FHL2 FKBP10 FKBP1A FLNB FLNC FSCN1 FSTL1 FUS G3BP1 GALNT2 GANAB GAPDH GARS1 GDI2 GPC1 GREM1 GSTP1 H2AX H2BC15 H4C1 H4C11 H4C12 H4C13 H4C14 H4C15 H4C2 H4C3 H4C4 H4C5 H4C6 H4C8 H4C9 HARS1 HMGB1 HNRNPA0 HNRNPA1 HNRNPA2B1 HNRNPA3 HNRNPAB HNRNPDL HNRNPH1 HNRNPK HSP90AB1 HSP90B1 HSPA1B HSPA4 HSPA5 HSPA8 HSPB1 HSPB6 HSPD1 HSPE1 HSPG2 HSPH1 HTRA1 IGFBP3 IGFBP4 IGFBP5 IGFBP6 IGFBP7 ILF3 INHBA IQGAP1 ISLR ITGBL1 ITIH2 KHSRP KPNB1 KRT1 LAMA4 LAMB1 LAMB2 LAMC1 LASP1 LDHA LDHB LGALS1 LGALS3 LGALS3BP LMNA LOX LOXL1 LOXL2 LOXL3 LTBP2 LUM MAP1A MAP1B MAP4 MDH2 MFAP5 MFGE8 MIF MMP1 MMP14 MMP2 MRC2 MSN MYH9 MYL12A MYL6 NACA NID1 NID2 NONO NPM1 NUCB1 NUCB2 NUCLEOLIN OAF OLFML3 P4HA1 P4HB PABPC1 PAM PARK7 PCOLCE PCOLCE2 PDAP1 PDIA3 PDIA4 PDLIM1 PDLIM5 PDLIM7 PENK PFN1 PGAM1 PGD PGK1 PICALM PKM PLOD1 PLOD3 PLS3 PPIA PPIB PPIC PPP1CA PRDX1 PRDX2 PRDX5 PRDX6 PRKCSH PRSS23 PSG4 PSG5 PSMA1 PSMA2 PSMA3 PSMA5 PSMA6 PSMA7 PSMB1 PSMB2 PSMB4 PSME1 PTX3 PXDN PYGB QSOX1 RACK1 RAD23B RBM3 RBMX RCN1 RCN3 RELN RPL12 RPL13 RPL24 RPL30 RPL4 RPL7 RPLP0 RPLP2 RPS12 RPS16 RPS18 RPS21 RPS28 RPS5 RPS6 RPS8 RPSA RRBP1 RSU1 S100A11 SCUBE3 SDF4 SEC23A SEMA7A SEPTIN11 SEPTIN9 SERBP1 SERPINE1 SERPINE2 SERPINF1 SERPINH1 SFPQ SND1 SNRPD1 SNRPD2 SNRPD3 SPARC SPOCK1 SPTAN1 SSB STIP1 STMN1 SUB1 SYNCRIP TAGLN TAGLN2 TARS1 TBCA TCP1 TGFBI TGM2 THBS1 THBS2 TIMP1 TIMP2 TINAGL1 TKT TLN1 TNXB TPI1 TPM4 TRA2B TUBA1B TUBB TUBB4B TXNDC5 UBA1 UCHL1 UGDH VASN VAT1 VCAN VCP VEGFC VIM WARS1 WDR1 XRCC6 YBX1 YWHAH YWHAZ

Column: Table1.XLSX-MS_data-Unnamed_3
Caption: Click here for additional data file
Genes (294): ACAN ACLY ACTB ACTG1 ACTN1 ACTN4 ACTR3 ADAMTSL1 AEBP1 AGRN AHNAK ALDOA ANXA1 APEX1 APP ARPC1B ARSB ATP5F1B B4GALT1 BASP1 BGN BMP1 C1R CAP1 CAPZA1 CAVIN1 CCN2 CCT2 CD248 CDH2 CFL1 CFL2 CLEC11A CLIC1 CLIC4 CLTC CNN1 CNN2 CNN3 COL12A1 COL1A1 COL1A2 COL3A1 COL4A1 COL4A2 COL5A1 COL5A2 COL6A1 COL6A2 COL6A3 CSRP1 CST3 CTHRC1 CXCL12 CYCS DCN DCTN2 DDX39B DKK1 DPYSL2 DSTN ECM1 EEF1A1 EEF1B2 EEF1G EEF2 EFEMP1 EIF4B EIF5A EMILIN1 ENO1 ENPP2 ERP29 EXT2 EZR FBLN1 FBLN2 FBN1 FBN2 FH FKBP1A FLNA FLNB FLNC FSCN1 FSTL1 FUBP1 FUS G3BP1 GALNT2 GAPDH GARS1 GDI2 GPC1 GREM1 GSN GSTP1 H4C1 H4C11 H4C12 H4C13 H4C14 H4C15 H4C2 H4C3 H4C4 H4C5 H4C6 H4C8 H4C9 HMGB1 HNRNPA2B1 HNRNPA3 HNRNPAB HNRNPC HNRNPD HNRNPDL HNRNPH1 HNRNPK HSP90AB1 HSP90B1 HSPA1B HSPA4 HSPA5 HSPA8 HSPB1 HSPB6 HSPD1 HSPE1 HSPG2 HSPH1 IGFBP3 IGFBP4 IGFBP5 IGFBP7 INHBA IQGAP1 ISLR ITGBL1 LAMA4 LAMB1 LAMB2 LAMC1 LASP1 LDHA LDHB LGALS1 LGALS3 LGALS3BP LGMN LMNA LOX LOXL1 LOXL2 LOXL3 LTBP1 LTBP2 LUM MAP1B MAP4 MDH2 MFAP5 MFGE8 MIF MMP1 MMP2 MSN MYH9 MYL12A NACA NID2 NONO NPM1 NUCB1 NUCB2 NUCLEOLIN OAF P4HA1 P4HB PABPC1 PAM PAMR1 PARK7 PCOLCE PCOLCE2 PDAP1 PDIA3 PDIA4 PDLIM1 PDLIM5 PENK PFN1 PGAM1 PGK1 PKM PLIN3 PLOD2 PLOD3 PLS3 PPIA PPIB PRDX1 PRDX2 PRDX5 PRDX6 PRKCSH PRSS23 PSG4 PSMA1 PSMA2 PSMA3 PSMA4 PSMA5 PSMA6 PSMA7 PSMB1 PSMB2 PSMB4 PTBP1 PTX3 PXDN PYGB QSOX1 RBM3 RBMX RCN1 RCN3 RELN RPL12 RPL14 RPL18 RPL4 RPL5 RPLP0 RPLP2 RPS12 RPS16 RPS18 RPS28 RPS8 RRBP1 RSU1 S100A11 SCUBE3 SDF4 SEC23A SEMA7A SERBP1 SERPINE1 SERPINE2 SERPINF1 SERPINH1 SFPQ SND1 SNRPD2 SNRPD3 SPARC SPOCK1 SPTBN1 STC2 STIP1 TAGLN TARS1 TGFBI THBS1 THBS2 TIMP1 TIMP2 TIMP3 TKT TLN1 TNXB TPI1 TPM4 TUBA1B TUBB TUBB4B TXNDC5 TXNRD1 UCHL1 VASN VAT1 VCAN VCL VCP VIM WARS1 WDR1 YBX1 YWHAE YWHAG YWHAH YWHAZ ZYX

Column: Table1.XLSX-MS_data-WHOLE_CELL_PROTEOME
Caption: Click here for additional data file
Genes (1737): AACS AAK1 AAMDC AARS1 AATF ABCE1 ABHD11 ABRACL ACAA1 ACAA2 ACAD9 ACADM ACADVL ACAT1 ACAT2 ACBD3 ACO1 ACO2 ACOT13 ACOX1 ACP1 ACSL1 ACSL3 ACSL4 ACSS2 ACTA2 ACTB ACTBL2 ACTG1 ACTL6A ACTN1 ACTN4 ACTR10 ACTR2 ACTR3 ADA ADAMTS1 ADH5 ADI1 ADIRF ADNP ADSL ADSS2 AGA AGPS AHCY AHCYL1 AHNAK AHSA1 AIFM1 AIMP1 AIMP2 AIP AK1 AK3 AKAP11 AKAP8 AKAP9 AKR1A1 AKR1B1 AKR1C3 AKT1S1 ALCAM ALDH16A1 ALDH18A1 ALDH1A3 ALDH1B1 ALDH1L2 ALDH2 ALDH4A1 ALDH7A1 ALDOA ALDOC ALG2 ALYREF ANP32A ANP32B ANP32E ANPEP ANXA1 ANXA11 ANXA5 ANXA6 ANXA7 AP1G1 AP2A2 AP2B1 AP3B1 AP3M1 AP3S1 APEH APEX1 APMAP APPL2 APRT ARCN1 ARFGAP3 ARFIP1 ARFRP1 ARHGAP1 ARHGAP18 ARHGAP35 ARHGDIA ARHGEF1 ARHGEF12 ARL3 ARMCX2 ARPC1A ARPC1B ARPC2 ARPC3 ARPC4 ARPC5 ARPC5L ARSA ARSB ASMTL ASNS ASPH ASS1 ATAD1 ATG16L1 ATG3 ATIC ATL3 ATOX1 ATP5F1A ATP5F1B ATP5F1C ATP5F1D ATP5IF1 ATP5ME ATP5PB ATP5PD ATP5PF ATP5PO ATP6V0D1 ATP6V1A ATP6V1B2 ATP6V1C1 ATP6V1D ATP6V1E1 ATP6V1G1 ATXN2 B2M B4GALT1 BAG2 BAG3 BANF1 BASP1 BAZ1B BCAP31 BCAT1 BDH2 BGN BICD2 BLVRB BOLA2B BOP1 BPNT1 BPNT2 BTAF1 BTF3 BTF3L4 BZW2 C11orf68 C12orf57 C1QBP CACYBP CAD CALR CALU CAMK2D CAND1 CAP1 CAP2 CAPG CAPN1 CAPN2 CAPNS1 CAPRIN1 CAPZA1 CAPZA2 CAPZB CARHSP1 CARM1 CAT CAV1 CAVIN1 CAVIN3 CBR1 CBR3 CBS CBX1 CBX3 CBX5 CC2D1A CC2D1B CCDC124 CCDC22 CCDC47 CCDC6 CCN2 CCT2 CCT3 CCT4 CCT5 CCT6A CCT7 CCT8 CD2AP CDA CDC37 CDC37L1 CDC42 CDC42BPB CDC42EP1 CDC42EP3 CDC5L CDV3 CEBPZ CELF1 CERCAM CETN2 CFL2 CHCHD3 CHERP CHMP2A CHMP3 CHMP4B CHMP5 CHMP7 CHORDC1 CIAO2B CIAPIN1 CIRBP CISD1 CKAP4 CKB CLIC1 CLIC3 CLIC4 CLIP1 CLNS1A CLPX CLTA CLTB CMPK1 CNBP CNDP2 CNN1 CNN3 CNOT12 CNOT3 CNP CNPY2 CNRIP1 COG3 COG4 COL1A1 COL1A2 COL3A1 COL5A1 COL5A2 COL6A1 COL6A2 COLGALT1 COMMD1 COMMD3 COMMD6 COMMD8 COMMD9 COMT COPA COPB1 COPB2 COPE COPG1 COPG2 COPS3 COPS4 COPS7A COPS8 COPS9 COPZ1 COPZ2 CORO1B CORO1C COTL1 COX5A COX5B COX6B1 COXFA4 CPNE1 CPNE3 CPOX CPPED1 CRABP2 CRK CRKL CRYAB CRYZL1 CS CSK CSNK2A1 CSRP1 CSTB CSTF1 CSTF2 CTNNA1 CTNNBL1 CTRL CTSA CTSB CTSC CTSD CTSL CTSZ CTTN CTTNBP2NL CUL2 CUL5 CUTA CYB5R1 CYB5R2 CYCS CYFIP1 CZIB DAB2 DARS1 DAZAP1 DBN1 DBNL DBT DCAF7 DCLK1 DCPH1 DCTD DCTN2 DCTN3 DCTN4 DCTN5 DDAH1 DDAH2 DDB1 DDOST DDT DDX1 DDX18 DDX19B DDX21 DDX27 DDX39A DDX39B DDX42 DDX46 DDX50 DDX6 DECR1 DEK DENR DHX15 DHX9 DIAPH1 DIMT1 DKC1 DLAT DLD DLST DNAJA1 DNAJA2 DNAJB1 DNAJB11 DNAJB4 DNAJC1 DNAJC10 DNAJC13 DNAJC3 DNAJC7 DNAJC8 DNAJC9 DNMBP DNMT1 DNPEP DOCK5 DOHH DOK1 DPP3 DPY30 DPYSL2 DR1 DRAP1 DRG1 DSP DST DSTN DUSP3 DUT DYNC1H1 DYNC1LI1 DYNC1LI2 DYNLL2 DYNLRB1 DYNLT1 ECHDC1 ECHS1 ECM1 ECPAS EDC3 EEA1 EEF1A1 EEF1B2 EEF1D EEF1E1 EEF1G EEF2 EFHD2 EFL1 EHBP1L1 EHD1 EHD2 EHD4 EIF1 EIF1AX EIF1B EIF2AK2 EIF2B2 EIF2B3 EIF2D EIF2S1 EIF2S2 EIF2S3 EIF3A EIF3B EIF3C EIF3D EIF3E EIF3F EIF3G EIF3H EIF3I EIF3J EIF3L EIF3M EIF4A1 EIF4E EIF4EBP1 EIF4G1 EIF4G2 EIF4H EIF5 EIF5A EIF5B EIF6 ELAC2 ELMO2 ELOB ELOC EMD ENAH ENDOD1 ENG ENO1 ENY2 EPRS1 EPS15L1 ERAP1 ERCC6 ERH ERLEC1 ERLIN1 ERLIN2 ERO1A ERP29 ERP44 ESD ESYT1 ETF1 ETFA EXOC2 EXOC4 EXOSC3 EZR FABP5 FADD FAF2 FAH FAHD2A FAM114A1 FAM114A2 FAM120A FAM3C FARSA FARSB FASN FAU FBL FBLIM1 FBN1 FDPS FECH FEN1 FERMT2 FH FHL2 FHL3 FHOD1 FIS1 FKBP10 FKBP11 FKBP14 FKBP1A FKBP2 FKBP3 FKBP4 FKBP7 FKBP8 FKBP9 FLII FLNC FLOT1 FNDC3B FSCN1 FSTL1 FTH1 FTL FTSJ3 FUBP3 FUS FXR1 G3BP1 G3BP2 GAA GALK1 GALNT2 GANAB GAPDH GARS1 GART GBE1 GBP1 GCLM GCN1 GDI1 GDI2 GET3 GFM1 GFPT1 GFPT2 GFUS GGA1 GIPC1 GLB1 GLG1 GLIPR2 GLO1 GLOD4 GLRX GLRX3 GLRX5 GLS GLUD1 GLUL GMFB GMPPB GMPS GNB1 GNB2 GNB4 GNG12 GNL1 GNL3 GNPNAT1 GNS GOLGA1 GOLGA4 GOLGA5 GOLGB1 GOLIM4 GOLPH3 GON7 GOPC GORASP2 GOT1 GOT2 GPD2 GPI GPS1 GPX1 GPX4 GPX7 GRB2 GREM1 GRHPR GRPEL1 GRSF1 GSR GSTM2 GSTO1 GSTP1 GTPBP1 GTPBP4 GYS1 H1-0 H2AC18 H2AC19 H2AC21 H2AX H3C1 H3C10 H3C11 H3C12 H3C13 H3C14 H3C15 H3C2 H3C3 H3C4 H3C6 H3C7 H3C8 H4C1 H4C11 H4C12 H4C13 H4C14 H4C15 H4C2 H4C3 H4C4 H4C5 H4C6 H4C8 H4C9 H6PD HACL2 HADHA HADHB HAGH HARS1 HDAC2 HDGF HDGFL2 HDLBP HEBP1 HEBP2 HEXB HGS HIBADH HIBCH HINT1 HK2 HM13 HMGB2 HMGB3 HMGN1 HMOX1 HMOX2 HNRNPA0 HNRNPA2B1 HNRNPA3 HNRNPC HNRNPD HNRNPDL HNRNPF HNRNPH1 HNRNPH2 HNRNPH3 HNRNPK HNRNPL HNRNPM HNRNPR HNRNPU HOMER3 HOOK3 HP1BP3 HPCAL1 HPRT1 HSBP1 HSD17B10 HSD17B12 HSD17B4 HSDL2 HSP90AB1 HSP90B1 HSPA13 HSPA1B HSPA2 HSPA4 HSPA5 HSPA8 HSPA9 HSPB1 HSPB6 HSPB8 HSPD1 HSPE1 HSPG2 HYI HYOU1 IAH1 IARS1 IARS2 IDH1 IDH2 IDH3B IDH3G IFI16 IFIT5 IGBP1 IGF2BP1 IGF2BP2 IGF2BP3 IGF2R IGFBP7 IK IKBIP ILK IMMT IMPA1 IMPACT IMPDH2 IPO5 IPO7 IPO9 IQGAP1 IQGAP3 IRGQ ITGA2 ITGA5 ITGB1 ITGB5 ITIH3 ITPA IVD JUND KARS1 KCMF1 KCTD12 KHDRBS1 KIF5B KLC1 KLC2 KPNA2 KPNA3 KPNA4 KPNA6 KPNB1 KRT14 KRT18 KRT19 KRT7 KYAT3 L3HYPDH LACTB LAMA4 LAMB1 LAMB2 LAMC1 LAMP1 LAMTOR1 LAMTOR5 LAP3 LARP1 LARP4 LARS1 LASP1 LDHA LDHB LETM1 LGALS1 LGALS3 LGMN LIMA1 LIMCH1 LIMS2 LIN7C LLPH LMAN1 LMAN2 LMCD1 LMNA LMNB1 LMNB2 LONP1 LOX LOXL2 LPP LPXN LRP1 LRPPRC LRRC47 LRRC59 LRRFIP2 LSM1 LSM12 LSM2 LSM3 LSM4 LSM5 LSM7 LSS LTA4H LUC7L LUC7L3 MACF1 MACROH2A1 MAGED2 MAK16 MAN2B1 MAP1A MAP1B MAP2K1 MAP2K2 MAP2K3 MAP2K4 MAP4 MAP4K4 MAP4K5 MAPK1 MAPK3 MAPRE1 MARCKS MARS1 MAT2A MAT2B MAVS MBNL1 MCAM MCM2 MCM6 MCM7 MCRIP1 MDH1 MDH2 ME1 MEAK7 MESD METAP1 METAP2 MGLL MGMT MGST1 MICAL1 MIF MINPP1 MKRN2 MMP14 MMUT MOV10 MPHOSPH10 MPI MPP1 MPRIP MRC2 MRPL1 MRPL11 MRPL12 MRPL19 MRPL23 MRPL27 MRPL28 MRPL3 MRPS31 MRTO4 MSN MT1E MT2A MTA2 MTAP MTCH2 MTDH MTHFD1 MTHFD1L MTHFD2 MTMR6 MTPN MTREX MVP MXRA7 MYBBP1A MYDGF MYG1 MYH10 MYH9 MYL12A MYL6 MYL9 MYO1B MYO1C MYO1D MYO1E MYPN NAA15 NAA50 NACA NAE1 NAMPT NANS NAP1L1 NAP1L4 NAPA NAPG NARS1 NASP NAT10 NCOR2 NDRG1 NDRG3 NDUFA10 NDUFA12 NDUFA2 NDUFA5 NDUFA8 NDUFS5 NDUFS8 NDUFV1 NDUFV2 NECAP2 NEK7 NENF NES NEXN NFKB2 NHLRC2 NIBAN2 NIFK NIPSNAP1 NIPSNAP3A NIT1 NIT2 NLN NME1 NMT1 NMT2 NNMT NNT NOB1 NONO NOP56 NOP58 NOTCH2 NPEPL1 NPEPPS NPM1 NPM3 NQO1 NRBP1 NRDC NSF NSFL1C NSUN2 NT5E NTPCR NUBP2 NUCB1 NUCB2 NUCLEOLIN NUDC NUDCD2 NUDT21 NUDT5 NUDT9 NUFIP2 NUMB NUP133 NUP155 NUP205 NUP214 NUP43 NUP50 NUP54 NUP62 NUP93 NUP98 NUTF2 NXN OAT OCIAD1 OGA OLA1 OPTN OSBP OSTF1 OTUB1 OTUD6B OXCT1 OXSR1 P3H1 P3H2 P3H3 P3H4 P4HA1 P4HB PA2G4 PABPC1 PABPN1 PACS1 PACSIN2 PAFAH1B1 PAFAH1B2 PAFAH1B3 PAICS PAK2 PAPSS1 PAPSS2 PARK7 PARP1 PARP4 PARVA PAWR PBDC1 PBK PC PCBP1 PCBP2 PCK2 PCNA PCNP PCOLCE PCYT1A PDAP1 PDCD10 PDCD5 PDCD6 PDCD6IP PDE12 PDHA1 PDHB PDIA3 PDIA4 PDIA5 PDIA6 PDLIM1 PDLIM4 PDLIM5 PDLIM7 PDXK PEA15 PEAK1 PEBP1 PELO PEPD PES1 PEX19 PFAS PFDN1 PFDN2 PFDN4 PFDN5 PFDN6 PFKL PFKP PFN1 PFN2 PGAM1 PGD PGK1 PGLS PGM1 PGM2 PGP PGRMC1 PHB1 PHB2 PHF5A PHGDH PHPT1 PICALM PIP4K2A PIR PITPNA PITRM1 PKM PLAA PLBD2 PLEC PLIN3 PLOD3 PLPBP PLRG1 PLS3 PLXNB2 PMM1 PMM2 PMPCA PMPCB PNN PNP PNPO PNPT1 POFUT1 POFUT2 POGLUT3 POLE3 POLR2B POLR2C POLR2E POP1 PPA1 PPA2 PPAT PPFIA1 PPIA PPIB PPIC PPID PPIF PPIH PPIL3 PPIL4 PPM1F PPM1G PPP1CA PPP1CB PPP1R13L PPP1R14B PPP1R2 PPP2CA PPP2CB PPP2R1A PPP2R2A PPP2R5D PPP5C PRCC PRDX1 PRDX2 PRDX3 PRDX4 PRDX5 PRDX6 PREP PREPL PRKACA PRKAR1A PRKCA PRKCSH PRKG1 PRKRA PRMT5 PRP4K PRPF19 PRPF3 PRPF31 PRPF4 PRPF8 PSAP PSAT1 PSMA1 PSMA2 PSMA3 PSMA4 PSMA5 PSMA7 PSMB1 PSMB2 PSMB7 PSMB8 PSMC1 PSMC2 PSMC3 PSMC4 PSMC5 PSMC6 PSMD1 PSMD10 PSMD11 PSMD12 PSMD14 PSMD2 PSMD3 PSMD4 PSMD5 PSMD6 PSMD7 PSMD9 PSME1 PSME2 PSMF1 PSMG1 PSPC1 PSPH PTBP1 PTGES3 PTGIS PTGR1 PTGS1 PTMA PTMS PTP4A2 PTPN12 PTPN14 PTRH2 PTRHD1 PTX3 PUF60 PURB PXN PYCR1 PYCR3 PYGB PYM1 QARS1 QDPR QKI RAB10 RAB11FIP5 RAB13 RAB14 RAB1A RAB1B RAB21 RAB23 RAB2A RAB3GAP2 RAB5A RAB7A RAB8A RABEP2 RABEPK RABGEF1 RAC1 RAC2 RACK1 RAD21 RAD23A RAD23B RAE1 RALA RAN RANBP1 RANBP2 RANBP3 RANBP9 RANGAP1 RAP1A RAP1B RAP1GDS1 RAPH1 RARS1 RAVER1 RBBP4 RBBP7 RBM12 RBM14 RBM17 RBM25 RBM28 RBM3 RBM39 RBM4 RBMS2 RBMS3 RBMX RCC2 RCN1 RCN3 RDX RECK RECQL REXO2 RFTN1 RHOA RHOC RHOG RHOT2 RIC8A RILPL1 RIPK1 RMDN1 RMDN3 RNASET2 RNF126 RNF20 RNH1 RNPEP RNPS1 ROCK2 RPA3 RPE RPL10A RPL11 RPL12 RPL13 RPL13A RPL14 RPL15 RPL18 RPL18A RPL19 RPL21 RPL22 RPL22L1 RPL23 RPL24 RPL26 RPL27 RPL27A RPL28 RPL29 RPL3 RPL30 RPL31 RPL32 RPL34 RPL35A RPL36 RPL36A RPL38 RPL4 RPL6 RPL7 RPL7A RPL7L1 RPL8 RPL9 RPLP0 RPLP1 RPLP2 RPN1 RPRD1A RPRD1B RPS10 RPS11 RPS12 RPS13 RPS14 RPS15 RPS15A RPS16 RPS18 RPS19 RPS2 RPS20 RPS23 RPS25 RPS26 RPS27 RPS27A RPS27L RPS28 RPS29 RPS3 RPS3A RPS4X RPS5 RPS6 RPS7 RPS8 RPS9 RPSA RRBP1 RRM2 RRS1 RSL1D1 RSU1 RTCA RTCB RTRAF RUFY1 RUVBL1 RUVBL2 RWDD1 S100A10 S100A11 S100A13 S100A16 S100A4 S100A6 SAFB2 SAMM50 SAR1A SARS1 SART1 SBDS SCAMP3 SCFD1 SCOC SCP2 SCRN1 SCUBE3 SCYL1 SDCBP SDF2 SDF2L1 SDF4 SDHB SDSL SEC13 SEC22B SEC23A SEC23IP SEC24C SEC24D SEC61G SEH1L SEL1L SELENOF SELENOM SEMA7A SEPTIN6 SEPTIN8 SERBP1 SERPINB1 SERPINB2 SERPINB6 SERPINB8 SERPINB9 SERPINE1 SERPINE2 SERPINH1 SETD3 SETD7 SF3A1 SF3A2 SF3A3 SF3B1 SF3B3 SF3B4 SF3B5 SFPQ SFXN1 SFXN3 SGSH SGTA SGTB SH3BGRL SH3BGRL3 SH3GL1 SH3KBP1 SHC1 SHMT2 SKIC2 SKIC3 SKIC8 SKP1 SLC25A24 SLC25A3 SLC25A4 SLC25A5 SLC25A6 SLC3A2 SMAD3 SMAD4 SMARCC1 SMC1A SMC3 SMG8 SMN1 SMS SND1 SNRNP40 SNRNP70 SNRPA1 SNRPC SNRPD1 SNRPD2 SNRPD3 SNRPE SNRPF SNRPN SNTB2 SNU13 SNW1 SNX1 SNX12 SNX2 SNX3 SNX4 SNX6 SNX9 SOD1 SOD2 SORBS3 SPARC SPART SPATS2L SPCS2 SPR SPTAN1 SPTBN1 SPTLC1 SPTLC2 SQOR SQSTM1 SRA1 SRI SRM SRP14 SRP19 SRP54 SRP72 SRP9 SRPRA SRPRB SRRM2 SRSF1 SRSF11 SRSF3 SRSF7 SRSF9 SSB SSBP1 SSR3 SSR4 SSRP1 ST13 STAM STAM2 STAT1 STAT2 STIM1 STIP1 STK10 STK24 STK38 STK39 STMN1 STOM STOML2 STRAP STX12 STX7 STXBP3 SUB1 SUCLA2 SUCLG1 SUCLG2 SUMF2 SUMO2 SUPT16H SWAP70 SYAP1 SYNC SYNCRIP SYNE1 TAF15 TAGLN TAGLN2 TALDO1 TARDBP TARS1 TAX1BP3 TBC1D2 TBC1D23 TBCA TBCB TCEA1 TCP1 TEAD1 TES TFCP2 TFG TFRC TGFB1I1 TGFBI TGM2 THBS1 THOC2 THOC3 THRAP3 THUMPD1 THY1 TIGAR TIMCC TIMM10 TIMM13 TIMM44 TIMM8A TIMM9 TIMP1 TIMP3 TIPRL TKFC TKT TLN1 TLN2 TMED10 TMED9 TMEM214 TMEM263 TMEM43 TMF1 TMOD3 TMPO TMSB10 TMSB4X TMX3 TOLLIP TOM1 TOM1L2 TOMM22 TOMM34 TOMM40 TOMM6 TOMM7 TOMM70 TOP1 TP53I3 TP53RK TPI1 TPM2 TPM4 TPMT TPP2 TPR TPRKB TPT1 TRA2A TRA2B TRADD TRAP1 TRIM25 TRIM28 TRIM32 TRIM56 TRIP10 TRIP6 TRMT112 TSFM TSG101 TSLIG3A TSLIG3B TSNAX TSR1 TST TTC9C TTLL12 TUBA1B TUBA1C TUBB TUBB2A TUBB4B TUBB6 TUFM TWF1 TWF2 TXLNA TXN TXN2 TXNDC12 TXNDC17 TXNDC5 TXNDC9 TXNL1 TYMP U2AF2 UACA UAP1 UAP1L1 UBA2 UBA3 UBA5 UBA6 UBAP2 UBAP2L UBASH3B UBE2I UBE2K UBE2M UBE2N UBE2O UBE2V1 UBE2V2 UBE2Z UBE4A UBL5 UBP1 UBQLN1 UBQLN4 UBXN4 UBXN6 UCHL1 UCHL3 UFC1 UFD1 UFL1 UFM1 UGDH UGP2 UQCRB UQCRC1 UQCRC2 UROD USO1 USP14 UTRN VAMP3 VAPA VARS1 VASN VASP VAT1 VCP VDAC1 VDAC2 VIM VPS26A VPS28 VPS35 VPS36 VPS37A VPS45 VPS4A VPS4B VTA1 WARS1 WASF2 WASHC4 WASL WDR1 WDR13 WDR3 WDR5 WDR70 XPNPEP1 XPO1 XRCC5 XRCC6 YARS1 YBX1 YBX3 YLPM1 YTHDF2 YWHAB YWHAE YWHAG YWHAH YWHAQ YWHAZ ZC3H15 ZC3H4 ZC3HAV1 ZFR ZNRD2 ZW10 ZYX
